Paper: PMC9247659
Gene lists read by software from the paper's tables and supplementary files (Rummagene). Names were converted to human gene symbols, whatever the organism studied; row order is not kept.

Column: ol-24-02-13394.nxml--Gene_ID
Caption: synthesized by Sangon Biotech (Shanghai) Co., Ltd. and the primer sequences are shown in **Table I**  Primer sequence used in the present studyβ-actinE2F1MIR17HGFANCIHJURPKPNA2KIF15
Genes (5): E2F1, FANCI, HJURP, KIF15, KPNA2
